Gene lists read by software from the paper's tables and supplementary files (Rummagene). Names were converted to human gene symbols, whatever the organism studied; row order is not kept.

Genes (1368): AASDHPPT, ABCB6, ABCC1, ABCC4, ABCE1, ABL1, ACAD8, ACADM, ACAT1, ACBD3, ACLY, ACO2, ACOT7, ACOT9, ACP1, ACSL1, ACSL4, ACSL5, ACSM3, ACTL6A, ACTR1A, ACTR3, ACVR1, ACYP1, ADA, ADAP2, ADCY7, ADD3, ADGRG1, ADH5, ADPRM, AGL, AGPAT1, AGPS, AHCYL1, AHR, AIFM1, AIMP1, AIMP2, AK2, AKAP1, AKR1C3, AKT1, ALAD, ALAS1, ALDH18A1, ALDH1A1, ALDH4A1, ALDH5A1, ALDH6A1, ALDH9A1, ALG5, AMD1, AMMECR1, AMPD3, ANAPC5, ANGPT2, ANP32A, ANXA1, ANXA4, ANXA5, ANXA7, AP2M1, AP3B1, APBA2, APEH, API5, ARCN1, ARF3, ARF4, ARFGEF1, ARFIP1, ARHGEF3, ARID1A, ARID4B, ARIH2, ARL2BP, ARL6IP5, ARPC1A, ARPC3, ARPP19, ARRB1, ASAP2, ASH2L, ASL, ASMTL, ATF2, ATG12, ATIC, ATP1A1, ATP2A2, ATP2C1, ATP6AP2, ATP6V0E1, ATP6V1A, ATP6V1B2, ATP7A, ATP7B, ATP8B1, ATXN10, AUP1, AZIN1, AZU1, B2M, B3GALNT1, B3GNT2, BAG2, BAZ1A, BCAP29, BCAT1, BCKDHB, BCL2L1, BCL6, BCR, BID, BIRC2, BLMH, BLNK, BLVRB, BNIP3, BNIP3L, BPTF, BRD1, BRD7, BRD8, BSG, BTBD1, BTBD2, BTG2, BTK, BUB3, C11orf58, C1D, C1QA, C1QBP, C5AR1, CAB39, CACYBP, CAMLG, CANX, CAP1, CAPN15, CAPNS1, CAPRIN1, CAPZA2, CAPZB, CASP1, CASP10, CASP3, CASP6, CASP8, CASP8AP2, CAST, CBFB, CBX1, CBX3, CCDC6, CCND2, CCNG1, CCNH, CCNI, CCR2, CCR7, CCT2, CCT6A, CCT8, CD14, CD163, CD164, CD2AP, CD36, CD46, CD47, CD53, CD55, CD59, CD63, CD72, CD79B, CD82, CD84, CDC123, CDC14B, CDC16, CDC23, CDC27, CDC37, CDC42BPA, CDC42EP3, CDC5L, CDC7, CDH1, CDH2, CDK2, CDK2AP1, CDK4, CDK7, CDK8, CDKN1B, CEBPD, CERS2, CETN2, CETN3, CFD, CFDP1, CFH, CFLAR, CGGBP1, CHD1L, CHERP, CHP1, CHPT1, CHST2, CISH, CITED2, CKB, CLC, CLDND1, CLEC11A, CLEC4A, CLEC5A, CLIC2, CLNS1A, CLPTM1, CLPX, CLTC, CMAS, CMPK1, CNIH1, CNOT7, CNOT8, CNPY2, COIL, COL5A1, COMT, COPA, COPB2, COPS2, COPS3, COPS4, COPS5, COPS8, CORO1C, CPD, CPNE3, CPOX, CPSF6, CPVL, CRBN, CREG1, CRHBP, CRIP1, CRKL, CRY1, CRYGD, CRYZ, CSDE1, CSF1, CSF1R, CSF2RB, CSNK1A1, CSNK1D, CSNK1G3, CSNK2A1, CST7, CSTA, CTCF, CTNNA1, CTNNBL1, CTPS2, CTSG, CUL4A, CUL4B, CUL5, CXCL12, CYBB, CYC1, CYCS, CYTL1, DAD1, DAG1, DAPK1, DAZAP1, DAZAP2, DBF4, DCTD, DCTN4, DCTN6, DCUN1D1, DDAH2, DDB1, DDX1, DDX21, DDX23, DDX41, DEAF1, DECR1, DEGS1, DEK, DFFB, DHCR24, DHRS9, DHX15, DHX9, DLC1, DLD, DNAJA3, DNAJC12, DNAJC15, DNAJC7, DNM1L, DNMT3B, DNTT, DPAGT1, DPEP3, DPM1, DPYSL2, DPYSL3, DR1, DRAP1, DSTN, DUSP1, DUSP11, DUSP12, DUT, DYNC1LI1, DYNLT1, DYRK1A, EBAG9, ECI2, EEF1A1, EGR1, EI24, EID1, EIF1AX, EIF1B, EIF2AK1, EIF2D, EIF3A, EIF3B, EIF3I, EIF3J, EIF3M, EIF4B, EIF4E, EIF4E2, EIF4ENIF1, EIF4G1, EIF4G2, EIF4H, EIF5, ELANE, ELAVL1, ELF4, ELOVL5, EMP1, EMP3, ENOPH1, ENOSF1, ENPP2, ENSA, EPB41, EPB41L3, EPS15, ERBIN, ERCC8, ETF1, ETFA, ETFDH, ETNK1, ETS2, EVI2A, EXOC5, F11R, F13A1, F2R, F2RL1, FAAH, FADS2, FAM117A, FAM8A1, FANCF, FARS2, FAS, FASN, FBXO7, FBXW2, FCER1G, FCGR2A, FCMR, FCN1, FDFT1, FECH, FEM1B, FEZ2, FGFR1, FGL2, FH, FHL1, FHL2, FKBP1B, FKBP3, FKBP4, FKBP5, FLII, FLNA, FLNB, FLOT2, FLT3, FNTA, FOS, FOXK2, FOXN3, FOXO1, FOXO3, FPR1, FSCN1, FUT4, FXN, FZD2, FZD7, G0S2, G3BP1, G3BP2, GADD45A, GADD45B, GALC, GALNT1, GALNT2, GAPDH, GAR1, GART, GAS2, GAS7, GATA1, GATA2, GATM, GBE1, GBP2, GCDH, GCLC, GCLM, GDE1, GDI2, GEMIN2, GFI1B, GGH, GHITM, GLE1, GLIPR1, GLO1, GLT8D1, GLUD1, GLUD2, GM2A, GMCL1, GMDS, GMFB, GMNN, GMPR, GMPR2, GNAI3, GNAQ, GNB2, GNL2, GNS, GOLPH3, GOSR2, GOT2, GPNMB, GPR183, GRB10, GRSF1, GSPT1, GSR, GTF2A2, GTF2B, GTF2F1, GTF2H1, GTF2H4, GTF3C3, GTPBP4, HACD1, HADHA, HADHB, HAL, HAT1, HBB, HBD, HBP1, HBQ1, HBS1L, HCK, HDAC1, HDAC7, HDC, HEBP1, HEBP2, HERC5, HIBCH, HIRA, HK1, HLA-A, HLA-B, HLA-C, HLA-DMB, HLA-DRA, HLA-DRB1, HLA-G, HLF, HLTF, HMBS, HMG20A, HMGB1, HMGB3, HMGCR, HMGCS1, HMGN4, HMHB1, HMOX1, HNRNPA0, HNRNPAB, HNRNPC, HNRNPF, HNRNPR, HOXA10, HP1BP3, HPGDS, HPRT1, HS2ST1, HSD17B12, HSD17B4, HSP90AB1, HSPA13, HSPA9, HSPG2, HSPH1, HTATSF1, HTRA2, ICAM4, ICMT, ID2, IDH3B, IER2, IFI16, IFI44L, IFI6, IFITM1, IFITM2, IFRD1, IGLL1, IGSF6, IKZF1, IL10RA, IL12RB2, IL16, IL17RA, IL1B, IL6R, IL7, IL7R, ILF2, ILF3, ILK, IMMT, IMPA1, ING2, INPP1, INSR, IPO5, IPO7, IQGAP2, IRF7, IRF8, ISCA1, ISG20, ISYNA1, ITGA2B, ITGA4, ITGAE, ITGB1BP1, ITM2A, ITM2C, ITPR2, IVD, KCNE5, KCNH2, KCNK5, KCNN4, KCTD3, KDM3B, KDM5B, KEAP1, KEL, KHDRBS1, KHDRBS3, KHSRP, KIF22, KIF2A, KIFAP3, KLF1, KLF10, KLF2, KLF4, KLHDC2, KLHL12, KLRG1, KPNA3, KPNA4, KPNB1, KRAS, KTN1, KYNU, LAIR1, LAMTOR3, LANCL1, LAPTM4B, LARP1, LAT, LBR, LCP2, LDB1, LEMD3, LEPROT, LGMN, LILRA2, LIN7C, LMAN1, LMNA, LMO2, LMO4, LPCAT3, LRRFIP2, LSM1, LSM4, LSM5, LSM8, LUC7L3, LXN, LY6E, LY86, LYN, LYPLA1, MAD2L1, MAEA, MAFB, MAGEF1, MAN1A1, MAN2A1, MAN2A2, MAP1LC3B, MAP2K2, MAP3K5, MAP4K5, MAP7, MAPK1, MAPKAPK2, MAPRE2, MARCKS, MARCKSL1, MARK3, MAT2B, MATK, MBD4, MBNL2, MCCC2, MCL1, MCM3, MDH1, MED12, MED13, MED17, MED23, MED4, MEIS1, MEN1, MEST, METAP2, MFNG, MGAT4B, MGST2, MICU1, MICU2, MIF, MINPP1, MIPEP, MIS18A, MKRN1, MLF2, MLH1, MLLT10, MLLT3, MME, MMRN1, MMS19, MN1, MNDA, MORF4L1, MORF4L2, MPDU1, MPO, MPP1, MPPED2, MPST, MPV17, MRM2, MRPL3, MRPL49, MRPL58, MRPS15, MRPS30, MRPS31, MRPS35, MS4A1, MS4A4A, MS4A6A, MSH2, MSH6, MSMO1, MSN, MTA1, MTCH2, MTHFD1, MTHFD2, MTIF2, MTMR2, MTX2, MX1, MXI1, MYC, MYCN, MYL4, MYLK, MYO5C, MYOF, NAP1L4, NAPA, NARF, NBAS, NBN, NBR1, NCBP1, NCBP2, NCF4, NCK1, NCOA1, NDEL1, NDFIP1, NDUFA5, NDUFA8, NDUFAB1, NDUFB5, NDUFB6, NDUFS4, NDUFV2, NEMF, NET1, NFATC1, NFATC3, NFE2, NFE2L2, NFYB, NGRN, NIF3L1, NINJ1, NKG7, NLK, NMD3, NME1, NME4, NME7, NMI, NMT1, NMT2, NNT, NOLC1, NPAT, NPEPPS, NPM3, NPRL3, NPTN, NQO2, NSMAF, NT5C, NUDT21, NUP107, NUP153, NUP50, NUP54, NUP98, OAS2, OAT, OAZ2, ODC1, OGDH, ORC2, ORC4, ORC5, OXCT1, OXSR1, P2RX5, P4HA1, P4HB, PABPN1, PACSIN2, PAICS, PAPSS1, PARP1, PARVB, PBX3, PCBD1, PCCB, PCM1, PCMT1, PCNP, PCTP, PDAP1, PDCD10, PDCD2, PDCD6, PDGFC, PDHB, PDHX, PDLIM5, PDSS1, PEBP1, PEF1, PEX13, PEX2, PEX6, PFDN4, PFKM, PFKP, PFN1, PGD, PGRMC1, PGRMC2, PHB2, PHYH, PICALM, PIGN, PIK3C3, PIK3CB, PIK3CD, PIM1, PIP5K1B, PITPNA, PITPNB, PKIG, PKP2, PKP4, PLIN2, PLOD2, PLP2, PLS1, PLSCR1, PLTP, PLXNC1, PMP22, PMS1, PNMA1, PNN, PNO1, PNP, POGLUT1, POLD1, POLE2, POLE3, POLR1D, POLR2B, POLR2C, POLR2E, POLR2K, POU2AF1, PPA2, PPAT, PPID, PPIE, PPIH, PPM1A, PPM1B, PPM1D, PPOX, PPP1CC, PPP1R12A, PPP1R8, PPP2CA, PPP2CB, PPP2R1A, PPP2R1B, PPP2R5A, PPP2R5C, PPP2R5E, PPP3CA, PPP4R1, PPP6C, PRC1, PRDX3, PRDX4, PRDX6, PRKAB1, PRKACB, PRKAG1, PRKAR1A, PRKAR2B, PRKCQ, PRKD3, PRKDC, PRKRA, PRMT1, PRMT5, PRNP, PROM1, PRPF19, PRPS1, PRPSAP2, PRSS2, PRTN3, PSIP1, PSMA1, PSMA2, PSMA3, PSMA4, PSMA7, PSMB1, PSMB10, PSMB2, PSMB5, PSMB9, PSMC3, PSMC6, PSMD1, PSMD10, PSMD12, PSMD3, PSMD7, PSMD8, PSMF1, PSMG1, PSMG2, PSTPIP2, PTBP3, PTGER4, PTGES3, PTGS1, PTOV1, PTP4A2, PTPN12, PTPN22, PTPN6, PTPN7, PTPRC, PTPRE, PUM1, PUM2, PUS1, PWP1, PYCARD, PYROXD1, QTRT1, RAB11A, RAB31, RAB38, RAB9A, RABAC1, RAC1, RAC2, RAD1, RAD17, RAD21, RAD23B, RAD50, RAG1, RALA, RALB, RALBP1, RANBP1, RANBP2, RANBP9, RANGAP1, RAP1A, RAP2B, RAP2C, RAPGEF2, RASA1, RB1, RBBP4, RBBP7, RBBP8, RBM14, RBM26, RBM3, RBM39, RBM5, RBM7, RBMS1, RBPJ, RCC1, RCL1, RER1, RFC3, RFC4, RGS10, RGS2, RHAG, RHOG, RHOH, RIDA, RNASEH1, RNF130, RNF6, ROBO1, RPA1, RPA2, RPL30, RPL31, RPL32, RPL34, RPL37, RPL37A, RPL39, RPL41, RPL7, RPL9, RPLP1, RPN2, RPS10, RPS12, RPS14, RPS15, RPS17, RPS18, RPS19, RPS23, RPS24, RPS27, RPS27L, RPS28, RPS29, RPS3, RPS4X, RPS6KA3, RPS6KC1, RRAGA, RRAS2, RREB1, RSL24D1, RSU1, RTCA, RTN3, RTN4, RUVBL1, RYBP, RYK, S100A10, S100A12, S100A4, S100A6, S100A8, S100A9, SAMSN1, SART3, SATB1, SAXO6, SCAF11, SCD, SCFD1, SCP2, SDCBP, SDF2L1, SDF4, SDHD, SEC11A, SEC23IP, SEC24B, SEC31A, SELL, SELPLG, SEPHS1, SEPHS2, SERINC3, SERPINA1, SERPINE2, SF3A3, SF3B3, SF3B4, SGCB, SGPP1, SH2D1A, SH3BGRL, SH3BP4, SH3GLB2, SHMT2, SIAH2, SIRT1, SKIC8, SKP1, SLA, SLBP, SLC12A6, SLC16A1, SLC16A7, SLC18A2, SLC1A3, SLC25A15, SLC25A32, SLC27A2, SLC29A1, SLC2A10, SLC30A9, SLC37A4, SLC38A2, SLC39A8, SLC43A1, SLC5A3, SLC7A5, SLCO4A1, SMAD2, SMAD4, SMARCA2, SMARCA5, SMARCC1, SMC1A, SMC2, SMC3, SMC4, SMNDC1, SMS, SNAP23, SNCA, SNRPB2, SNRPD1, SNRPG, SNW1, SNX1, SNX3, SNX4, SNX5, SOCS2, SOD1, SON, SORD, SORL1, SOS2, SPAG7, SPARC, SPIB, SPINT2, SPOP, SPTA1, SPTBN2, SPTLC1, SQLE, SQSTM1, SRD5A1, SREBF1, SREBF2, SRI, SRP19, SRP54, SRP72, SRPK1, SRPK2, SRRM1, SRSF1, SRSF10, SRSF3, SRSF4, SRSF5, SS18, SSB, SSBP1, SSR1, SSRP1, ST13, ST3GAL5, STAG2, STAM, STAP1, STAR, STAT3, STAT4, STAT5A, STAT5B, STAU1, STAU2, STK11, STK24, STK25, STOML2, STXBP3, SUB1, SUCLA2, SULT1A1, SUMO1, SUPT16H, SUPT20H, TADA3, TAF2, TAF6, TAF7, TAGLN2, TAL1, TARDBP, TAX1BP1, TBCB, TBCE, TBK1, TBL1X, TBPL1, TBXAS1, TCEA1, TCEAL9, TCERG1, TCF12, TCF4, TCF7, TDG, TEK, TERF1, TERF2IP, TERT, TFCP2, TFDP1, TFDP2, TFG, TFR2, TFRC, TGFB1, TGFBI, TGIF1, TGM2, THAP12, TIA1, TIE1, TIMM10B, TIMM17A, TIMP1, TLK1, TLR2, TM2D1, TM9SF2, TM9SF3, TMED2, TMEM165, TMEM50A, TMEM59, TMOD3, TMX1, TNFAIP8, TNPO3, TOMM20, TOMM22, TOP1, TOPBP1, TOPORS, TP53BP2, TP53I3, TPI1, TPM1, TRAK2, TRAPPC2L, TRAPPC3, TRH, TRIM13, TRIM16, TRIP12, TRMT1L, TSC22D1, TSNAX, TST, TTF2, TUBGCP3, TUBGCP4, TWSG1, TXN, TXNDC9, TXNL1, TYROBP, U2AF2, UBA2, UBAC1, UBAP2, UBE2D2, UBE2D3, UBE2E1, UBE2E3, UBE2G1, UBE2G2, UBE2K, UBE2M, UBE2N, UBE2V2, UBE4A, UBP1, UBQLN2, UBXN8, UCHL5, UGP2, UPF1, UPF3A, UPF3B, UQCRC1, URI1, UROD, UROS, USP1, USP11, USP14, USP21, USP22, USP9X, UTP3, VAMP5, VAMP7, VAPA, VAV3, VBP1, VCAM1, VCAN, VCL, VPREB1, VPREB3, VPS26A, VPS4B, VPS72, VRK2, VSIG4, VTI1B, WBP11, WDR11, WDR3, WDR44, WSB2, WT1, XK, XPC, XPNPEP1, XPOT, XRCC5, YEATS4, YES1, YKT6, YME1L1, YTHDF2, YWHAH, YWHAQ, YWHAZ, YY1, ZBTB11, ZFAND6, ZFP36, ZFP36L1, ZFR, ZKSCAN7, ZMPSTE24, ZMYND11, ZMYND8, ZNF124, ZNF146, ZNF207, ZNF217, ZNF22, ZNF24, ZNF267, ZNF281, ZPR1, ZSCAN9
Column: 40364_2024_594_MOESM5_ESM.xlsx-SD1B_GSE5550_DEGS-SYMBOL

Genes (1337): AASDHPPT, ABCB6, ABCC1, ABCC4, ABCE1, ABL1, ACAD8, ACADM, ACAT1, ACBD3, ACLY, ACO2, ACOT7, ACOT9, ACP1, ACSL1, ACSL4, ACSL5, ACSM3, ACTL6A, ACTR1A, ACTR3, ACVR1, ACYP1, ADA, ADAP2, ADCY7, ADD3, ADGRG1, ADH5, ADPRM, AGL, AGPS, AHCYL1, AHR, AIFM1, AIMP1, AIMP2, AK2, AKAP1, AKR1C3, AKT1, ALAD, ALAS1, ALDH18A1, ALDH1A1, ALDH4A1, ALDH5A1, ALDH6A1, ALDH9A1, ALG5, AMD1, AMMECR1, AMPD3, ANAPC5, ANGPT2, ANP32A, ANXA1, ANXA4, ANXA5, ANXA7, AP2M1, AP3B1, APBA2, APEH, API5, ARCN1, ARF3, ARF4, ARFGEF1, ARFIP1, ARHGEF3, ARID1A, ARID4B, ARIH2, ARL2BP, ARL6IP5, ARPC1A, ARPC3, ARPP19, ARRB1, ASAP2, ASH2L, ASL, ASMTL, ATF2, ATG12, ATIC, ATP1A1, ATP2A2, ATP2C1, ATP6AP2, ATP6V0E1, ATP6V1A, ATP6V1B2, ATP7A, ATP7B, ATP8B1, ATXN10, AUP1, AZIN1, B3GALNT1, B3GNT2, BAG2, BAZ1A, BCAP29, BCAT1, BCKDHB, BCL2L1, BCL6, BCR, BID, BIRC2, BLMH, BLNK, BLVRB, BNIP3, BNIP3L, BPTF, BRD1, BRD7, BRD8, BSG, BTBD1, BTBD2, BTG2, BTK, BUB3, C11orf58, C1D, C1QA, C1QBP, C5AR1, CAB39, CACYBP, CAMLG, CAP1, CAPNS1, CAPRIN1, CAPZA2, CAPZB, CASP1, CASP10, CASP3, CASP6, CASP8, CASP8AP2, CAST, CBFB, CBX1, CBX3, CCDC6, CCND2, CCNG1, CCNH, CCNI, CCR2, CCR7, CCT2, CCT6A, CCT8, CD14, CD163, CD164, CD2AP, CD36, CD46, CD47, CD53, CD55, CD59, CD63, CD72, CD79B, CD82, CD84, CDC123, CDC14B, CDC16, CDC23, CDC27, CDC37, CDC42BPA, CDC42EP3, CDC5L, CDC7, CDH1, CDH2, CDK2, CDK2AP1, CDK4, CDK7, CDK8, CDKN1B, CEBPD, CERS2, CETN2, CETN3, CFDP1, CFH, CFLAR, CGGBP1, CHD1L, CHERP, CHP1, CHPT1, CHST2, CISH, CITED2, CKB, CLC, CLDND1, CLEC11A, CLEC5A, CLIC2, CLNS1A, CLPTM1, CLPX, CLTC, CMAS, CMPK1, CNIH1, CNOT7, CNOT8, CNPY2, COIL, COL5A1, COMT, COPA, COPB2, COPS2, COPS3, COPS4, COPS5, COPS8, CORO1C, CPD, CPNE3, CPOX, CPSF6, CPVL, CRBN, CREG1, CRHBP, CRIP1, CRKL, CRY1, CRYGD, CRYZ, CSDE1, CSF1, CSF1R, CSF2RB, CSNK1A1, CSNK1D, CSNK1G3, CSNK2A1, CST7, CSTA, CTCF, CTNNA1, CTNNBL1, CTPS2, CTSG, CUL4A, CUL4B, CUL5, CXCL12, CYBB, CYC1, CYCS, CYTL1, DAD1, DAG1, DAPK1, DAZAP1, DAZAP2, DBF4, DCTD, DCTN4, DCTN6, DCUN1D1, DDB1, DDX1, DDX21, DDX23, DDX41, DEAF1, DECR1, DEGS1, DEK, DFFB, DHCR24, DHRS9, DHX15, DHX9, DLC1, DLD, DNAJA3, DNAJC12, DNAJC15, DNAJC7, DNM1L, DNMT3B, DNTT, DPAGT1, DPEP3, DPM1, DPYSL2, DPYSL3, DR1, DRAP1, DSTN, DUSP1, DUSP11, DUSP12, DUT, DYNC1LI1, DYNLT1, DYRK1A, EBAG9, ECI2, EEF1A1, EGR1, EI24, EID1, EIF1AX, EIF1B, EIF2AK1, EIF2D, EIF3A, EIF3B, EIF3I, EIF3J, EIF3M, EIF4B, EIF4E, EIF4E2, EIF4ENIF1, EIF4G1, EIF4G2, EIF4H, EIF5, ELANE, ELAVL1, ELF4, ELOVL5, EMP1, EMP3, ENOPH1, ENOSF1, ENPP2, ENSA, EPB41, EPB41L3, EPS15, ERBIN, ERCC8, ETF1, ETFA, ETFDH, ETNK1, ETS2, EVI2A, EXOC5, F11R, F13A1, F2R, F2RL1, FAAH, FADS2, FAM117A, FAM8A1, FANCF, FARS2, FAS, FASN, FBXO7, FBXW2, FCER1G, FCGR2A, FCMR, FCN1, FDFT1, FECH, FEM1B, FEZ2, FGFR1, FGL2, FH, FHL1, FHL2, FKBP1B, FKBP3, FKBP4, FKBP5, FLII, FLNA, FLNB, FLOT2, FLT3, FNTA, FOS, FOXK2, FOXN3, FOXO1, FOXO3, FPR1, FSCN1, FUT4, FXN, FZD2, FZD7, G0S2, G3BP1, G3BP2, GADD45A, GADD45B, GALC, GALNT1, GALNT2, GAPDH, GAR1, GAS2, GAS7, GATA1, GATA2, GATM, GBE1, GBP2, GCDH, GCLC, GCLM, GDE1, GDI2, GEMIN2, GFI1B, GGH, GHITM, GLE1, GLIPR1, GLO1, GLT8D1, GLUD1, GLUD2, GM2A, GMCL1, GMDS, GMFB, GMNN, GMPR, GMPR2, GNAI3, GNAQ, GNB2, GNL2, GNS, GOLPH3, GOSR2, GOT2, GPNMB, GPR183, GRB10, GRSF1, GSPT1, GSR, GTF2A2, GTF2B, GTF2F1, GTF2H4, GTF3C3, GTPBP4, HACD1, HADHA, HADHB, HAL, HAT1, HBB, HBD, HBP1, HBQ1, HBS1L, HCK, HDAC1, HDAC7, HDC, HEBP1, HEBP2, HERC5, HIBCH, HIRA, HK1, HLA-C, HLA-DMB, HLF, HLTF, HMBS, HMG20A, HMGB1, HMGB3, HMGCR, HMGCS1, HMGN4, HMHB1, HMOX1, HNRNPA0, HNRNPAB, HNRNPC, HNRNPF, HOXA10, HP1BP3, HPGDS, HPRT1, HS2ST1, HSD17B12, HSD17B4, HSP90AB1, HSPA13, HSPA9, HSPG2, HSPH1, HTATSF1, HTRA2, ICAM4, ICMT, ID2, IDH3B, IER2, IFI16, IFI44L, IFI6, IFITM1, IFITM2, IFRD1, IGLL1, IKZF1, IL10RA, IL12RB2, IL16, IL17RA, IL1B, IL6R, IL7, IL7R, ILF2, ILF3, ILK, IMMT, IMPA1, ING2, INPP1, INSR, IPO5, IPO7, IQGAP2, IRF7, IRF8, ISCA1, ISG20, ISYNA1, ITGA2B, ITGA4, ITGAE, ITGB1BP1, ITM2A, ITM2C, ITPR2, IVD, KCNE5, KCNH2, KCNK5, KCNN4, KCTD3, KDM3B, KDM5B, KEAP1, KHDRBS1, KHDRBS3, KHSRP, KIF22, KIF2A, KIFAP3, KLF1, KLF10, KLF2, KLF4, KLHDC2, KLHL12, KLRG1, KPNA3, KPNA4, KPNB1, KRAS, KTN1, KYNU, LAMTOR3, LANCL1, LAPTM4B, LARP1, LAT, LBR, LCP2, LDB1, LEMD3, LEPROT, LGMN, LIN7C, LMAN1, LMNA, LMO2, LMO4, LPCAT3, LRRFIP2, LSM1, LSM4, LSM5, LSM8, LUC7L3, LXN, LY6E, LY86, LYN, LYPLA1, MAD2L1, MAEA, MAFB, MAGEF1, MAN1A1, MAN2A1, MAN2A2, MAP1LC3B, MAP2K2, MAP3K5, MAP4K5, MAP7, MAPK1, MAPKAPK2, MAPRE2, MARCKS, MARCKSL1, MARK3, MAT2B, MATK, MBD4, MBNL2, MCCC2, MCL1, MCM3, MDH1, MED12, MED13, MED17, MED23, MED4, MEIS1, MEN1, MEST, METAP2, MFNG, MGAT4B, MGST2, MICU1, MICU2, MIF, MINPP1, MIPEP, MIS18A, MKRN1, MLF2, MLH1, MLLT10, MLLT3, MME, MMRN1, MMS19, MN1, MNDA, MORF4L1, MORF4L2, MPDU1, MPO, MPP1, MPPED2, MPST, MPV17, MRM2, MRPL3, MRPL49, MRPL58, MRPS15, MRPS30, MRPS31, MRPS35, MS4A1, MS4A4A, MS4A6A, MSH2, MSH6, MSMO1, MSN, MTA1, MTHFD1, MTHFD2, MTIF2, MTMR2, MTX2, MX1, MXI1, MYC, MYCN, MYL4, MYLK, MYO5C, MYOF, NAP1L4, NAPA, NARF, NBAS, NBN, NBR1, NCBP1, NCBP2, NCK1, NCOA1, NDEL1, NDFIP1, NDUFA5, NDUFA8, NDUFAB1, NDUFB5, NDUFB6, NDUFS4, NDUFV2, NEMF, NET1, NFATC1, NFATC3, NFE2, NFE2L2, NFYB, NGRN, NIF3L1, NINJ1, NKG7, NLK, NMD3, NME1, NME4, NME7, NMI, NMT1, NMT2, NNT, NOLC1, NPAT, NPEPPS, NPM3, NPRL3, NPTN, NQO2, NSMAF, NT5C, NUDT21, NUP107, NUP153, NUP50, NUP54, NUP98, OAS2, OAT, OAZ2, ODC1, OGDH, ORC2, ORC4, ORC5, OXCT1, OXSR1, P2RX5, P4HA1, P4HB, PABPN1, PACSIN2, PAICS, PAPSS1, PARP1, PARVB, PBX3, PCBD1, PCCB, PCM1, PCMT1, PCNP, PCTP, PDAP1, PDCD10, PDCD2, PDCD6, PDGFC, PDHB, PDHX, PDLIM5, PDSS1, PEBP1, PEF1, PEX13, PEX2, PEX6, PFDN4, PFKM, PFKP, PFN1, PGD, PGRMC1, PGRMC2, PHB2, PHYH, PICALM, PIGN, PIK3C3, PIK3CB, PIK3CD, PIM1, PIP5K1B, PITPNA, PITPNB, PKIG, PKP2, PKP4, PLIN2, PLOD2, PLP2, PLS1, PLSCR1, PLTP, PLXNC1, PMP22, PMS1, PNMA1, PNN, PNO1, PNP, POGLUT1, POLD1, POLE2, POLE3, POLR1D, POLR2B, POLR2C, POLR2E, POLR2K, POU2AF1, PPA2, PPAT, PPID, PPIE, PPIH, PPM1A, PPM1B, PPM1D, PPOX, PPP1CC, PPP1R12A, PPP1R8, PPP2CA, PPP2CB, PPP2R1A, PPP2R1B, PPP2R5A, PPP2R5C, PPP2R5E, PPP3CA, PPP4R1, PPP6C, PRC1, PRDX3, PRDX4, PRDX6, PRKAB1, PRKACB, PRKAG1, PRKAR1A, PRKCQ, PRKD3, PRKDC, PRKRA, PRMT1, PRMT5, PRNP, PROM1, PRPF19, PRPS1, PRPSAP2, PRTN3, PSIP1, PSMA1, PSMA2, PSMA3, PSMA4, PSMA7, PSMB1, PSMB10, PSMB2, PSMB5, PSMC3, PSMC6, PSMD1, PSMD10, PSMD12, PSMD3, PSMD7, PSMD8, PSMF1, PSMG1, PSMG2, PSTPIP2, PTBP3, PTGER4, PTGES3, PTGS1, PTOV1, PTP4A2, PTPN12, PTPN22, PTPN6, PTPN7, PTPRC, PTPRE, PUM1, PUM2, PUS1, PWP1, PYCARD, PYROXD1, QTRT1, RAB11A, RAB31, RAB38, RAB9A, RABAC1, RAC1, RAC2, RAD1, RAD21, RAD23B, RAD50, RAG1, RALA, RALB, RALBP1, RANBP1, RANBP2, RANBP9, RANGAP1, RAP1A, RAP2B, RAP2C, RAPGEF2, RASA1, RB1, RBBP4, RBBP7, RBBP8, RBM14, RBM26, RBM3, RBM39, RBM5, RBM7, RBMS1, RBPJ, RCC1, RCL1, RER1, RFC3, RFC4, RGS10, RGS2, RHAG, RHOG, RHOH, RIDA, RNASEH1, RNF130, RNF6, ROBO1, RPA1, RPA2, RPL30, RPL31, RPL32, RPL34, RPL37, RPL37A, RPL39, RPL41, RPL7, RPL9, RPLP1, RPN2, RPS10, RPS12, RPS14, RPS15, RPS18, RPS19, RPS23, RPS24, RPS27, RPS27L, RPS28, RPS29, RPS3, RPS4X, RPS6KA3, RPS6KC1, RRAGA, RRAS2, RREB1, RSL24D1, RSU1, RTCA, RTN3, RTN4, RYK, S100A10, S100A12, S100A4, S100A6, S100A8, S100A9, SAMSN1, SART3, SATB1, SAXO6, SCAF11, SCD, SCFD1, SCP2, SDCBP, SDF2L1, SDF4, SDHD, SEC11A, SEC23IP, SEC24B, SEC31A, SELL, SELPLG, SEPHS1, SEPHS2, SERINC3, SERPINA1, SERPINE2, SF3A3, SF3B3, SF3B4, SGCB, SGPP1, SH2D1A, SH3BGRL, SH3BP4, SH3GLB2, SHMT2, SIAH2, SIRT1, SKIC8, SKP1, SLA, SLBP, SLC12A6, SLC16A1, SLC16A7, SLC18A2, SLC1A3, SLC25A15, SLC25A32, SLC27A2, SLC29A1, SLC2A10, SLC30A9, SLC37A4, SLC38A2, SLC39A8, SLC43A1, SLC5A3, SLC7A5, SLCO4A1, SMAD2, SMAD4, SMARCA2, SMARCA5, SMARCC1, SMC1A, SMC2, SMC3, SMC4, SMNDC1, SMS, SNAP23, SNCA, SNRPB2, SNRPD1, SNRPG, SNW1, SNX1, SNX3, SNX4, SNX5, SOCS2, SOD1, SON, SORD, SORL1, SOS2, SPAG7, SPARC, SPIB, SPINT2, SPOP, SPTA1, SPTBN2, SPTLC1, SQLE, SRD5A1, SREBF1, SREBF2, SRI, SRP19, SRP54, SRP72, SRPK1, SRPK2, SRRM1, SRSF1, SRSF10, SRSF3, SRSF4, SRSF5, SS18, SSB, SSBP1, SSR1, SSRP1, ST13, ST3GAL5, STAG2, STAM, STAP1, STAR, STAT3, STAT4, STAT5A, STAT5B, STAU1, STAU2, STK11, STK24, STK25, STOML2, STXBP3, SUB1, SUCLA2, SULT1A1, SUMO1, SUPT16H, SUPT20H, TADA3, TAF2, TAF6, TAF7, TAGLN2, TAL1, TARDBP, TAX1BP1, TBCB, TBK1, TBL1X, TBPL1, TBXAS1, TCEA1, TCEAL9, TCERG1, TCF12, TCF4, TCF7, TDG, TEK, TERF1, TERF2IP, TERT, TFCP2, TFDP1, TFDP2, TFG, TFR2, TFRC, TGFB1, TGFBI, TGIF1, TGM2, THAP12, TIA1, TIE1, TIMM10B, TIMM17A, TIMP1, TLK1, TLR2, TM2D1, TM9SF2, TM9SF3, TMED2, TMEM165, TMEM50A, TMEM59, TMOD3, TMX1, TNFAIP8, TNPO3, TOMM20, TOMM22, TOP1, TOPBP1, TOPORS, TP53BP2, TP53I3, TPI1, TPM1, TRAK2, TRAPPC2L, TRAPPC3, TRH, TRIM13, TRIM16, TRIP12, TRMT1L, TSC22D1, TSNAX, TST, TTF2, TUBGCP3, TUBGCP4, TWSG1, TXN, TXNDC9, TXNL1, TYROBP, U2AF2, UBA2, UBAC1, UBAP2, UBE2D2, UBE2D3, UBE2E1, UBE2E3, UBE2G1, UBE2G2, UBE2K, UBE2M, UBE2N, UBE2V2, UBE4A, UBP1, UBQLN2, UBXN8, UCHL5, UGP2, UPF1, UPF3A, UPF3B, UQCRC1, URI1, UROD, UROS, USP1, USP11, USP14, USP21, USP22, USP9X, UTP3, VAMP5, VAMP7, VAPA, VAV3, VBP1, VCAM1, VCAN, VCL, VPREB1, VPREB3, VPS26A, VPS4B, VPS72, VRK2, VSIG4, VTI1B, WBP11, WDR11, WDR3, WDR44, WSB2, WT1, XK, XPC, XPNPEP1, XPOT, XRCC5, YEATS4, YES1, YKT6, YME1L1, YTHDF2, YWHAH, YWHAQ, YWHAZ, YY1, ZBTB11, ZFAND6, ZFP36, ZFP36L1, ZFR, ZKSCAN7, ZMPSTE24, ZMYND11, ZMYND8, ZNF124, ZNF146, ZNF207, ZNF217, ZNF22, ZNF24, ZNF267, ZNF281, ZPR1, ZSCAN9
Column: 40364_2024_594_MOESM5_ESM.xlsx-SD1B_GSE5550_DEGS-ENSEMBL

Paper: PMC11069214 (part 1 of 4)
